Gene lists read by software from the paper's tables and supplementary files (Rummagene). Names were converted to human gene symbols, whatever the organism studied; row order is not kept.

Genes (21): GAPDHS STX6 PTEN KLK3 TARDBP PEX10 CASP8 SOS1 CALD1 CCNA2 TLN1 AR ARHGAP24 PXN TOP1 NFATC2 STAT2 HSF4 PTOV1 PARK7 DBN1
Column: v1.xml-Table_3-Unnamed_0

Paper: PMC3268872
